Source: Rummagene, which extracts columns of genes from supplementary tables. Genes are given as human symbols even where the study used another organism, and not in the table's order.

Genes (2252): GPR27 SUSD1 ENKD1 NELL1 APC2 GLT1D1 CAPG TNR KANK1 PTAR1 BLOC1S6 ARMC3 SH2D6 SNTB1 ADD3 SLC2A9 LRFN5 NMNAT3 SHROOM1 COL28A1 DRC8 ELOVL2 GTF2A1L UNC119B CRYGN PDE1C FSHB CEP112 HTR1E SLC4A8 USP44 VSTM2L ODF1 PPP1R3D ZNF385D ASPH NUP42 MED12L DSCAM AMBP FXYD6 SPO11 MYL12B GHSR ATCAY SCNN1A MAP1A PIGM GPSM2 AGBL3 KLB IGF2BP2 GIMAP8 ALDH1L2 SLC7A11 ARHGAP22 USP40 TNC ALG6 ABCB10 METRN XPR1 AREG CHAT GJA1 DLL4 VIPR1 PDZD7 HTR1A KRAS SESTD1 ABLIM2 C8G PPP2R3A GNG2 DCP1A SNAI2 DIS3L2 YIPF6 SEPTIN9 SLC6A2 PIEZO2 MT-ND4 PAWR EFCC1 GSG1L2 RUNDC3B GRIP2 HPCAL1 ADGRV1 WNT5B PPP1R9A LSM14B TSPAN17 CCPG1 ADCYAP1 LEKR1 PAX4 ID4 TEKT5 PDE1B TMEM164 AMZ2 ANTXR2 AADAC ZBTB38 CASR CMKLR2 RYR3 SH2D1A HHLA2 FAM163A BZW2 DNAJC25 VWA3A KRT7 SORCS1 KLHL31 AOC1 POFUT3 NUB1 TNS4 EIF3H ACOD1 PCLO SCNN1B REC114 DNTT MYF5 MIMS2 ACSM5 SATB2 RBM44 DNAAF4 TESC PROKR1 PRUNE2 PROX2 MDFIC DSE BASP1 SYCE2 AGT OLFM2 CUZD1 ADAMTSL3 WTIP SPAG17 NHLRC3 SERTM1 CFAP61 TMOD2 AOC3 ILRUN P4HA1 EYA2 IFIT5 OBSCN ECRG4 HS3ST1 MYL4 SEMA5A SPRY3 PARVA GPAT3 GABRA2 SALL1 BAALC RPIA SLCO2A1 CCDC191 CDH10 TENM3 PLP1 TBX18 MYD88 LIMA1 MGLL THBS4 ISLR2 BACH1 NPRL3 MAT2A CXCR4 STAMBPL1 MBTPS2 RFX5 SEC61A1 MOB2 PAICS CNKSR1 MAP6 CDH7 BARHL2 EHHADH MRAP2 MASP2 MCAM HOATZ VEPH1 C5AR1 RIPK3 LRRC72 ARPP21 GALNT9 ANO1 DCDC2 FRK COL4A6 HERC1 CYP24A1 HS6ST1 C11orf52 KCNJ2 MEI1 DRP2 NAV3 PRODH GPR12 ATP2B1 HDIP1 DRAM1 PPDPFL ADAMTS10 GADD45A TAPT1 GPR137C WEE2 DPP7 FZD1 CCDC198 RBM46 MAN1A1 EMB FBXL16 MT-ATP6 FDX1 FBP1 NACAD REEP1 CILP2 TMC1 DNAH12 CYB561 SIX1 SSTR5 EFHB ETV1 PIM1 UBE2V2 GABRA6 VPS37D EXD1 ANKRD55 KIF21B MKNK1 TDRD15 DSEL SEPTIN14 GZMM SLC12A3 VEGFC CREB3L3 RETREG1 LY75 TRIM36 MGAT4D CDH11 PTGFRN ASPG HABP2 COL4A4 GPR160 TSPEAR GNG13 SPATA4 VWDE VIT NDRG1 NIT1 TM9SF4 ITPR2 RHBDL1 FNBP1 FRS3 PREPL CAV1 CEBPB NAXE RHOV CPAMD8 TBX21 OCSTAMP MYOC POP1 RUNX1 ARL5B ZIC5 MYLK3 HYDIN ACADL CHMP4C KLHL30 ARL6IP5 HMOX1 MEIS2 FADS6 PLEKHA7 CCDC6 VENTX PSPH GRK3 KCNK2 STK17A PTPN7 SYK CRHR1 CHST15 GCLM PRPH2 FGF9 SH3GL2 CYSLTR1 DPYD ZDHHC9 FSTL1 VWF HESX1 DLGAP2 B3GNT7 PTPRU RASSF6 STARD4 GPLD1 PRPH SSBP2 PPM1H STRA8 RAD54L CLIC6 PTPN21 CPA2 IL13RA2 ZNF143 MALL RAB26 SAMD3 NDST3 CSRP1 WNT10A TRIB2 SEMA3G BSPRY RPS21 DNAH10 VRTN NETO2 LSMEM1 TC2N ANKRD22 CFAP99 IFITM10 TRIM8 ETV5 CBY1 MT-CYB SOAT1 TOM1L1 CHADL TMEM182 TSPAN13 AMY1A IRX6 EN2 NOS1AP RDH8 C1S GUCY1A1 PLP2 MYO1H CARD11 ASCL1 MLNR TNFRSF10B FSHR FSCN1 SLC25A22 PPP1R1B GALNT3 RFX6 HTRA1 UNCX PRRG4 MT4 DKK4 DTNBP1 IARS1 MFAP5 KBTBD11 LRRC75B RDX CBS STXBP3 AGBL1 TGFB2 KCNA3 TAC1 TUBB6 SCN4A TWF2 TMEM200A DPEP2 ETS1 MAPT GFRA3 ABCC9 ANKH PIP5K1A TMEM37 RDM1 PLA2G15 TRIL CASP10 VSIG10L NDST4 SFMBT2 RORA GHRH LAPTM4B PCBD1 SLC12A1 ABR LACTBL1 NIBAN1 UGT1A1 NDFIP2 ANTKMT B2M DENND2D FAM149A COL6A2 ABCA4 BEND7 AXL GABRR3 EPX TM9SF3 CRABP1 THRSP MCM5 MAP3K7CL NPHP4 NOG TOGARAM2 ANGPTL4 UGT8 TSHZ1 PON1 AIDA FCN3 PACS2 ALKAL2 SLC8A1 CFD MAMDC2 ARHGAP42 RALGPS1 NRIP2 FAM120B STC2 CLSTN2 ATP8B1 STOM NPPC ADAM11 PIK3C2B ZNF469 KCNG2 NCAM1 RAB42 STK31 BST1 TACC2 AKAP19 PDCD6IP CRTAC1 ARHGDIB ACOT12 CX3CR1 NR3C2 DVL1 WDR1 SLC2A14 TSPAN6 DCBLD1 PM20D1 PTCHD3 CYP26A1 GSTM2 TRMT11 TUBA1A PCSK6 TMEM167A SMUG1 ALPI RASSF5 GPD1L SAMD11 HOXD4 NEB TAF4B PPFIBP2 SLC6A19 TTC24 STARD9 GABRG3 CTIF CNN3 UFSP2 TUBB3 KCNK17 COL17A1 CERS5 CBFB SLC2A13 CERS6 LYVE1 SGK1 DDRGK1 GAS2L3 GNG11 TRIM63 FHIP1A OSBPL5 ZNF518B UNC45B CDH12 CPE DNAAF9 SPINT1 RHBDL3 NARS1 OXTR FAM168A SYDE1 PTS PKIA CDHR1 TNXB SEC61G SSTR2 SCOC CHID1 STAB1 PIK3CD CAVIN3 EPCAM BFSP2 SLC22A4 TXN2 MTNR1A SEMA3D SEMA6B WDFY4 DPP10 PLEKHA2 GAD2 ST6GAL1 CLGN PTHLH DYNLT5 AQP9 CCDC141 KLHL6 LITAF LIMS1 RDH5 BAHCC1 GRM3 EYA4 KDELR3 GPR22 MTCL1 UMPS GABBR2 CHODL SAR1A PACSIN3 MAB21L2 RPP30 PIK3IP1 MGAM BMAL2 PCK2 RNF103 SMYD1 ATP5MC2 NUDT19 SLC25A25 GALNTL6 GPR50 CHN1 GNG4 SHC4 IFT57 GLB1L2 CARMIL1 SNX18 CALCA C5orf63 LZTS1 MYCBP2 PLPP2 RREB1 ATAD2B DUSP6 ERMN NDUFV3 IRX1 ABHD17B MEGF6 ZNF385B AK6 SLC35F3 F2R LANCL1 KCNA10 SYPL1 SAXO6 CEMIP CABP7 UNC5B TIMP4 GLT8D2 EGFR NELL2 DUSP28 IGDCC4 HTR1D SEMA5B PDGFD ITGA8 ESRP2 CUEDC1 BICRAL HHIPL1 UBA5 CR1 DLK1 INSM2 CAAP1 ACSS3 CALHM2 MYLK CAPN1 SHH GKAP1 RNF186 PDXK ANKDD1A DCAF6 MT-ND5 UBE2E3 GPR65 SLITRK1 VPS8 RASL10B PAX3 LGALS8 POU3F3 THBS2 UQCRFS1 SOX5 SLC40A1 TUBB2B ADM2 PRMT1 GRIN2B GJC2 CCNG2 KLHL33 NT5M TMEM278 TTC34 JAM3 P2RX3 PRR18 PRKAR1B DNAJC28 ASIC2 PARD3 RSPRY1 CFL2 AASDH ZPLD1 LONRF3 EGFLAM BRD2 BRIP1 RGL4 FKBP11 SSBP3 SPTLC3 MRAS DACT2 IGSF1 FRZB CBLN3 FZD4 AR SYCP3 MYBPC2 BCAT1 GFRA2 CALHM6 PLEKHB2 TRPV4 CSPG5 ACOT8 SUPT3H RXRG AMH ITPR1 CHRM3 ESRP1 DISC1 CCDC186 RHBG KCTD16 JCAD PHEX HMGCLL1 RPGR BCL6 SLCO4A1 GABRA1 GFOD2 COL10A1 VIP ELMOD2 ALPK3 TMEM237 ENKUR STEAP2 PCP4 VPS33A ATP5MC1 HABP4 CBLN2 GDA FGD4 NRG4 RASD1 ANKFN1 CAP2 FURIN GPR146 SLC29A4 STARD10 PCDH1 NFASC PXDC1 PKD1 HAGH ITPRIP NXPH3 VLDLR ZBBX ARHGAP15 DYNLL2 SMPD3 TMEM59L TTC29 SMYD2 N4BP2L1 RASGEF1B ENDOG SHPK ZNF831 LAMA5 NAA38 CD82 RABGAP1L STX11 CHRDL1 PRDX1 SHISA2 CACNA1E PPIC SPDYA DMRTB1 ENO4 PUS1 NHLH1 THSD4 DOC2B CDK5RAP1 PPEF1 TNFAIP3 GALNT17 UST LDHA TMEM67 MATN2 LAMA1 TPD52L2 ERBB3 PTPN9 SORBS2 ADAM19 BRD7 CDYL FGF1 JUP RGCC KLF6 ADAMTSL1 SDC3 TMEM184A NPL SCN2A RASSF3 GNPAT WNK2 GPD2 OPRM1 PADI3 CDK15 CGRRF1 COL3A1 KDF1 RUSC2 UROD CHRNB3 CARD10 TMEM68 MIPOL1 GBGT1 OPRL1 PGM5 SBF2 MDGA2 GRHL2 ANKRD29 ENTPD3 DNAJC5 DNAH3 ARB2A CPNE4 LPAR1 LRIT1 DMBX1 IHO1 PHF19 IDNK MERTK ATE1 CYP1B1 EMP2 TEX12 SRGAP1 THEMIS2 VGLL2 CTXN1 ADSS1 IL1R1 PIK3R5 TMEM154 CCDC3 MCF2L NEDD4L ALDH6A1 TULP4 MAPKAPK3 ANXA6 CNGA4 IGFN1 DNA2 LRRK1 CIITA PRSS35 EMILIN2 PLXDC1 ASIC1 RCN1 SGCD CARD8 PSMD14 PAK3 COL22A1 TMX1 CDKN2C CPXM1 FBLN2 COQ3 NTRK1 MCU CDH20 PRICKLE2 SOD2 USH2A NLGN3 SLC4A11 CXCL12 TEC PENK APLN FGD3 PLPP1 COLEC11 DOCK3 FLRT2 GABRG1 ATP6AP1 SLC2A2 KCND3 FLT4 RBFA WSB2 MYMK FGF8 BGLAP SH3GL3 LRRC40 HK2 TCEANC RAPGEF3 RUFY3 DGKQ PABPN1L SLC35E3 GDF5 BPIFB3 FTO TXNDC16 NOX3 LGMN SOCS2 POU4F1 IL17RD RASGRP3 GNAI1 HOMER3 TVP23A ITGA4 NPHP3 RAP2A CD200 COL6A6 GABRP LMBR1L M1AP CATSPERE ELOVL3 NXPH2 RAX PLB1 BAG2 EPHA3 ARHGAP28 UNC13B DISP2 DPYSL4 KAT8 METTL24 TLX1 COL15A1 CSRNP3 VSIR SLC25A43 RGS9 ZPBP A4GALT DIABLO CAPN5 RIMBP2 RAMP3 HOOK1 LRRC34 SULF1 TMC3 TRPC7 IL36R ADTRP SH2D4A GDPD4 ADHFE1 CPLX1 MMD C8orf88 CLN5 ABCG4 FERMT1 RNF182 ZFHX4 HELB UNC13D SPCS3 PRRT3 AFF3 TMEM168 STMN1 HSD17B4 SLC16A12 STK32B CYBRD1 PAMR1 WNT5A TRABD2B TP53I11 MOGAT2 EGLN3 SLC25A6 TM7SF3 MTPN TCF7L2 ITCH TMED8 KIFAP3 ACKR3 FHIT WIPF3 KCNC4 GAREM1 ECE2 TAP1 ZNF302 SLC11A2 KHDRBS2 TP63 ATRNL1 ANXA13 QRFPR ARX EML6 CCNI ALG13 SEMA6A PURA CDCA7 LRRC47 TLR3 DNAJB2 NPY2R IGFBP2 TM6SF2 RAP1B LGALS2 BHMT2 SSTR4 HPSE DRC11 NFATC1 LDB1 PLIN4 CDAN1 PPP1R14C MEF2B CIB1 HAL MTHFD1L CALD1 CHRD SERGEF STC1 SARAF OTOG METRNL ATG2A SAMHD1 MBOAT1 TAFA1 LIFR MIF SRGAP3 SNN S1PR2 CLTA KPNA7 COL25A1 SH3BGR PPIF AFAP1L2 BHLHE41 LASP1 DRD4 DCP1B TPH1 SEMA3F GPR63 COL20A1 CHRNA6 LRRC71 PFKFB3 ZAR1L CA5A CASS4 IL1R2 PSMG1 PTPRT ATPAF1 CHRNA4 BRWD3 MYO7A KCNIP1 GPR85 MOV10L1 FRMD7 THNSL1 SIPA1 ANXA5 THY1 GABRA3 PLCE1 SLC9A4 PPM1F VGLL1 STAP1 KYAT1 SCRG1 SLC39A8 XPNPEP3 AGK ITGA2B GPR37 PRIM1 FBXL4 LURAP1L ATP6V0D1 UNC5A GALR3 NHLH2 DYNC1LI2 LMBR1 FUT8 CTH HEBP2 TEX14 RFTN2 NLRC5 LRP1B ANKMY1 MAP3K15 DENND4C ATOH1 STUM SCRT2 SMAD7 RGS3 PHLDB2 TMEM50B IL12RB1 EFNB1 ACKR2 ANXA1 ADGRG6 OAZ2 MEGF10 DNAH5 SLC46A3 MCM9 BPIFB6 F2RL3 FZD2 PRKG2 CCNJL AGA FILIP1L TRIM58 PODXL CCNA1 LMTK2 ADGRG2 RSPO1 LIMCH1 ANKRD42 EPAS1 TSC22D4 OLAH SGSM2 SLC30A4 H2AZ1 RASSF9 RAB2B ATL1 PPP3CA ADCY9 SLC16A2 CFAP52 RUNDC3A IRF2 DOCK2 GRAMD1C SETD7 FRMD5 ID1 KCTD8 CDKL5 RBPJL NBL1 BDH2 SYNPO2L HACD2 PHGDH ISM1 YES1 LDB2 BBOX1 CCDC85A LCA5L NADK MAPRE3 RILP KIT LUZP2 SELP CYP46A1 DBX2 NXPH1 PLCB2 MLLT11 ANK3 IL12A BNC2 ANGEL1 ZIC1 POU3F4 ICA1 MAPK12 NANOG WNT1 RPH3A USP20 CPB2 TNN METTL18 PRR35 SLC1A4 POMT2 LSM5 COL1A1 CBX4 ATP6V0A4 DLG1 ITGA7 NCBP2 PGGHG NR2F1 ANKRD2 UNC5C SCRN3 MAB21L1 PDCD1 PTPRO PRAG1 PLPPR5 SAMD14 PPARG CFC1 FRY CSTB SYNC UNC79 ACSL5 MYO3A XKR4 ENO2 USF3 PKD2L1 DMRT1 IL1RAPL1 FBF1 RFX7 MMP15 ZBTB33 THSD1 GCNT1 SIX6 SNX25 LDHB MYO1A ROBO3 DGAT2 EPHX1 PXYLP1 TBCK PGA5 PGM1 SLC7A5 EPHB6 FIBIN INHBE ABCB11 H3-5 FNDC3A ME3 ITGA11 MT-ND2 BMERB1 CD248 CBX2 EPHA1 DDR2 MAF RDH14 ARHGAP17 PDZK1IP1 H1-0 PPP1R3B NRK MYL10 SUMO1 ADAMTS14 PLCG2 TGFB3 LHFPL3 PLD4 NTS PDE5A NT5DC4 CYRIA VIL1 DPYS JPT1 SPINK2 SLC15A2 YDJC FGFR4 C17orf67 CNRIP1 TARBP1 SLC7A14 CCNJ FSTL4 MT-ND1 FLT1 FABP6 MRPL1 ME1 FZD8 GRIK3 REPS1 ADSL GINS2 TSTD1 NKAIN4 TMEM121 SGIP1 FSTL3 ARG2 SAXO2 PINLYP LPAR2 TNNT2 FUT9 EDNRB ANK2 POLE4 HORMAD2 PALD1 HTR4 ITGB5 SLC7A7 RAB11FIP4 MED10 KIF26A TNNC2 IRF6 GBP7 AMOTL2 CCDC149 SPATA46 NENF ZNF827 TOMM5 PRIMA1 SLC22A16 YPEL5 SACK1B SCARF1 SLC75A1 LRRC31 BCL11B SATB1 EBF1 SYNRG PDLIM1 KSR2 CRACDL COL27A1 SYN2 CDH23 DCST2 ADA EOGT NEFM FRRS1L CACNA1G CSGALNACT1 DNAJB14 SMCO4 PTER TMEFF2 PCDH9 SP5 COL9A1 TCERG1L ITGAV ANKRD6 SPEG SOX11 EFEMP1 NID2 TAX1BP3 LCP1 GDNF TSGA10 MAPK8IP1 FAH UMOD RPRM VPS13C TMEM38B PGGT1B TRAPPC5 KRTCAP3 DNAJC15 PLOD2 ATP2C2 GPR75 AGXT2 ATF7IP CHAC1 CTPS2 TBC1D8 CAPN6 PIM3 EFNA2 CNTN1 COLGALT1 ST3GAL1 SMIM5 PCBP4 CMTM6 BTBD17 DUSP3 CLN6 F5 CERS4 GRM8 HPX SMOX DNAH8 CRIP2 PLEKHH3 JADE1 SH3RF2 PSME1 TEX47 TSKU TMEM196 NRP1 PNPLA4 NKD1 STMN2 KIAA1143 TRAPPC9 ATP11B RTN1 SHC2 CD24 MGAT4C RNF138 NOBOX CPSF1 IQUB OSBPL1A SMAD1 TMEM201 MET UVSSA TMSB15B CD34 TRAM1L1 ZMYND11 PCOLCE2 SNX8 ELAVL2 PFKFB4 EXT2 SLC2A5 COL14A1 ABCA1 ADRA1D ERBB4 SLC7A1 CAMK1D CENPV PAK1 HCN2 GAS7 TMEM47 DYSF ESD HDAC10 OARD1 FGFRL1 KCNG1 GRB14 ASCL4 ELMO1 C6orf132 CHST7 PRKG1 MACROD2 GFI1 TBC1D9B UROS HS3ST5 SHISA8 CLMP TRPM6 FKBP14 ARTN SOWAHA CD38 MT-ND3 HELZ2 SYT11 NFAT5 SOX7 ELK3 GABRA4 ABCA13 CCP110 AP3B2 PRXL2A KLHL23 SHISA6 SPRY1 MSLN DENND11 GINM1 ELAVL4 PHYHIPL RAB9A FOXD2 ZFAND5 C1orf198 CALML4 OLFML2B MPPED1 KRT17 ADGRB3 GC EGFL6 GAP43 PCYT2 GRM7 MTMR6 HOXD3 TANGO6 CNTN4 DIP2C SYCP1 CACNA1D S100Z FAM135A AGMO CITED2 COX7A2 CDK3 LHX2 DNAH9 CAMK1G SORCS3 FGFR3 KLHDC8B GHRL TDO2 ACTBL2 MYF6 CYP2R1 MFAP2 GUCA1C CNNM1 GMPR2 VCAM1 CD99 DNAJC22 ABCA5 ING5 SVIL FAM171B ARL4C CYP51A1 MAN2A1 FAM114A1 CNTN6 ID3 PTPA NOTO ASMTL XKR8 PACSIN1 MT-ATP8 PTPRM ANO8 CTDSP1 IRAG1 SLC4A10 ENTPD1 HES5 ITPR3 BSG FIGNL2 DHRS13 RAB24 GSTO2 LRRC56 VAMP3 PPP1R8 UPK3A AQP4 FAM131B SELENOK IGSF9B B3GNT4 CAB39 PAX6 CBLN1 NCAN BHLHE40 BKGD SYNM FZD6 SMAD2 ZBTB7B COBL DHRS7 PRLH WIF1 PHACTR3 DYTN GRID2IP ST8SIA5 CYP4V2 COBLL1 ASCL2 VTN RANBP3L LGR5 NOL4L ADCK5 ADGB TDRD9 SYT9 ESAM PEBP4 SLC6A17 FREM2 TMEM255B IKZF1 MRPL27 TGFA NICOL1 AVPR1A GLIPR1L1 FOXG1 MAP2K1 CPS1 CTTNBP2 SMARCA2 TMPRSS13 BIRC7 TMTC4 HHEX GMPPA AK1 EPHB3 FBXO41 LOX CD99L2 PHETA1 BABAM1 CAMKK2 SEC62 COMMD6 LOXL1 PTF1A LIMD2 UNG STMN4 SRD5A2 CRIP1 GNG10 POPDC3 IRAG2 CPNE2 PLAC8L1 GLRX2 PKIG SLC45A3 RNLS SHQ1 RHOC NWD2 MXRA5 PM20D2 MATCAP2 MOXD1 PUS7L PI4K2B SLCO1B1 ESPN CRYL1 PATJ GRIA1 P2RX4 INPP5K SDCBP2 STARD8 ALDH4A1 BEGAIN CFLAR ANO3 RRH SCIN OPCML ARHGEF4 SMOC2 POPDC1 KIF5C CILK1 SNAP47 SERINC2 FARSA TRIM55 GATD3 CHRNA9 C7 TRIM10 CPLX4 FSTL5 TMEM108 EPN3 SLC37A1 SLC6A13 CLINT1 NXNL1 KIDINS220 LRG1 TXNRD2 GALNT6 NHEJ1 CDH1 CSDC2 PYROXD1 PCNX2 SDS TRPC4 DLD GBF1 PSEN1 MAPRE2 EGFL7 ADCY8 GALNT12 GPR17 STXBP6 ALDH18A1 NDUFA6 PRSS12 FAAP100 SDR16C5 PDLIM5 IGFALS ATP11A C1orf74 SDR42E1 SHISA3 F3 MACROH2A2 NFATC2 RNPEPL1 MMP16 PNOC TMPRSS9 MARCKS HEATR5A RCN2 ALAD DIRAS2 TNFRSF21 KCNH2 ARHGEF9 GALR1 CFAP44 PSAT1 HIGD1C CASP7 AARSD1 ITGA3 PHKB SLC6A15 DYNLT1 RPS20 SHISAL2A DOK7 RXFP2 PCDH20 HEG1 TPT1 MGAT5B CACNG5 MOS PRSS23 TMPRSS2 CARNMT1 MOCS1 EN1 PCP4L1 ACSM4 MAPK13 CREG1 SEPSECS RBP4 GAREM2 FRMPD4 ANXA2 NBEAL1 GJA8 SLC44A3 MGARP C5 PGR CFAP54 GUCA1B TENT5D GAD1 SLC25A32 EFHD2 LIN28A SELENOS DRGX PPP1R17 CERKL SCN11A TAFA4 CCR4 TMEM63B USP31 RBKS LVRN GPR153 VILL GALK2 SLC44A5 DIRAS1 ASS1 GATA3 DNM3 SCARA5 PLEKHF2 SNCAIP SFT2D2 ANKRD33B ADPRH PITX3 CDC34 FOXL2 DMRTA2 SEPTIN3 PTPRQ GATA2 BAZ1A CA9 REEP3 GLP2R PDGFA CYP26B1 PPP1R36 LAMC2 MOB3B LRRN1 OIT3 LSM7 TAPBPL COQ10B CPD MLC1 NAB1 HPGD MEIKIN IRF4 G2E3 BIRC6 TMLHE APELA LAMP2 FN3K PTPRK A2M SESN2 KIRREL1 HAPLN1 UBE2D3 TSPAN1 DLC1 OSMR ALX4 AMOTL1 ADGRG1 ACTR3B FAIM JAG2 TGFBI ARID5B BCO1 SEPTIN11 KCNB1 SIL1 SLC7A13 YEATS4 MYH15 CPNE8 MYLIP MPZL2 DUSP21 OVOL3 STK26 HAT1 C17orf78 MAP3K19 ZNF438 RYR2 P2RX2 PPDPF ISM2 AGPAT5 RNASEH2B GMFB ISL1 FLRT1 IL13RA1 DHH GALNT16 PDE8A COCH VPS13A CHIA ENY2 ABCA12 ECHDC3 DNAAF11 RGS6 TEX11 TATDN3 MPP2 RAB3IL1 MYO16 GAL3ST1 CHST3 PER2 PAX7 OSTN PRKAA2 WNT6 CCDC171 SCN1A LRFN2 ANGPT1 EOMES EMP1 EAF2 RUNX1T1 FEZ1 ADIPOQ ITPKA PLPP3 TMC7 CACNG3 SCRN1 KCNK12 SPARC LMO1 EDN3 MYH7 OGFOD3 CLIP2 EXD3 HORMAD1 ZEB1 RESF1 PFKFB1 MTR ECEL1 HIVEP3 ADRB1 NALCN SARM1 RHOQ NUP210 RET CLCN6 CCDC78 NIPAL1 DMC1 SPAM1 SLC18A2 RNF170 MYO3B PRDM13 SMDT1 POMT1 TSEN2 SEPTIN5 TAFA2 LHX5 LARP6 RHOU SPRY2 NEURL1B HMGN4 CLDN9 ACSF3 GSDME JPH2 LRSAM1 LIX1 RND3 CDCP1 NKAIN2 CRLF1 TNNC1 TRIM2 CD59 TAF11 NLGN1 PIGZ SPRY4 SNTG1 ROR2 MPZL3 TBX6 COL24A1 ANKRD50 AK5 CTNNA3 TF ALDH2 CPNE3 PRNP S100B ATP9A SLC35H1 ARMH4 LRRC75A ABHD1 POLN OSR2 TCEA3 FABP7 CPB1 SORL1 VEZT TFAP2A SMIM13 MRC1 ABHD3 FANCL VWA2 HEPACAM2 NDP NR1I3 COXFA4 GADD45G FBXO15 CFTR SNPH RBM47 GNRHR EDN1 PHF21A TDRD5 MYL3 EEF1A2 SEMA6C DIP2A INPP1 SLC35F6 NR4A3 ASNS CDHR3 SCPEP1 DDB2 FRRS1 TBX20 RFT1 ABCC4 MCF2L2 LPP DHRS7C NEGR1 GM2A SNCA WNT11 NANOS3 CYGB SMS ALDH1A2 KYNU MGRN1 MTSS1 ESYT3 SLC26A11 TMEM41A TLE1 LTK CFAP20 CUBN MTX2 MAP2 STYK1 MIXL1 ZNF704 SLC39A13 ASAH1 ARC LARGE2 PKP3 IL1RAPL2 PCTP NDRG4 NTMT2 CALB2 B3GALT5 SLC4A4 MPPED2 FAM110C SPMIP7 IQGAP2 FAR2 FKBP1B DPH7 TREM2 TGFBR3 CBFA2T3 TIMMDC1 NEXN CASZ1 PI16 GLDC CLDN11 ASZ1 MACROH2A1 H3C15 TSC1 KCNS3 LEUTX MSMP CHRM2 ADGRD1 H1-8 DIAPH2 RORB MID2 DOK4 PRPS2 ATP8B4 CCDC71L PRKD1 CFI TSLIG3B MBP P2RX7 FAM13A SLC7A4 RGS8 GRXCR1 METAP1D MATN4 LAMP5 ENOX1 DUSP26 CASKIN1 ZNF800 CYP2D6 SNRPA1 ARHGAP1 FECH CLEC19A GUCY2C GSTT1 MAP7 SLC17A6 TAPBP ACOT9 ACTN1 SLC22A31 OPRD1 BCAN SH3BP2 RS1 PITX2 CLCA1 GRAP2 VSX2 FCHSD1 SYT2 NPY MMP11 RBM11 DAB2IP MRPS33 TK2 BCAS1 FANCE ATP7B CFAP65 HINT2 GFRA4 KIF25 SLIT1 THNSL2 VPS41 KEL NRCAM SMC1B SLC6A11 CTSB WSCD2 CDK5R2 DOCK8 TMEM98 DLL1 SPTSSB NTM ABCB5 ZNF423 NEUROD4 EDNRA CNTNAP2 CTSA SLC16A7 SLC13A5 ADAMTS7 GCGR AMER3 ARL4A TTC8 RTN4RL1
Column: mmc5.xlsx-Table_S4-Unnamed_1

Genes (1228): MIMS1 DNAJC5 SOX21 SEMA4B PCYOX1 ACTC1 NCAN CHM EIF3K TULP4 HYAL2 JUP PRKACA PCDHGC3 SSBP4 SLC44A5 NDUFS3 TMEM165 SUCLG2 TMEM120A RPE65 ATG5 DMTN SNN YAF2 EEF1D RPS4Y1 BEND2 SP3 CNGA4 MRPS11 DMBT1 SUZ12 E2F5 IDH3B ATP5ME SSH3 ITPR1 ATP2B1 N4BP1 ATXN7L2 RAE1 PLIN2 SRSF7 TTC3 SLC1A4 C1R AHCYL2 LHFPL5 ITGA2B MTCL2 RPL13 HDDC2 NOG H1-10 MSI1 RNF13 JPH2 SCN8A GLCCI1 GADD45GIP1 CYP7B1 CRTC1 GRN CLOCK SAMD4A FLRT1 SMYD5 PRKCI ARL6IP4 MRPL2 VTI1B COX14 ALG10 ABCB8 RALGPS1 ENKD1 GLDC KCNQ4 E2F1 UBALD1 PAXIP1 CORO1B TRADD SMDT1 MST1 ZDHHC9 ISYNA1 MOGS R3HDM1 PHLDB1 SLC4A7 MRPL16 PCSK7 CACNA1H SECISBP2L CADM2 IGSF1 FAM32A SMG5 NDUFAF3 LRRC4C MARK1 PTBP2 ASIC1 RAB24 SGK3 CTSH TKFC RFLNB TAFA2 BCLAF3 WDR55 SOX13 SLC35B3 PROS1 RBMXL3 TMEM14C NEK6 SPATA20 GMFB LHFPL3 ID1 DCP2 CDKL1 RCAN1 ITGA9 MRPL44 GMPPB NXPH1 TAP1 WWOX USP12 C2orf42 BBOX1 ADCYAP1R1 CLN6 ABHD17B MRI1 BLOC1S1 RPS26 FAM110A EPHX1 DAP3 SLC17A6 TOMM7 STIM2 NID1 AP4B1 LRRC14 SMG1 KIFC2 ARF5 CADPS2 HAT1 DNAJC28 CUL4A PHF21B COL16A1 DTX2 TMEM184A LDB2 TEAD4 FGR PSME3IP1 BAG4 IKZF4 GPX4 AGTR1 SLC19A1 MIEF1 PRC1 ALDH1A2 MORN4 DPY19L3 VPS13C NFIL3 DCAF15 PNPLA1 H2AZ2 PPP1R1B TMEM231 AP3S2 NDUFA2 ANGPTL4 RPS6 RFC5 RPL14 KIAA0319L MCRS1 KDM5B STXBP4 FAF2 HEY1 STAM2 POLD2 PARP3 DNPEP LRRK1 HIBCH RAB15 PAFAH2 AHDC1 ELAVL4 WWC3 CYB561D2 ERN1 RPL26L1 GPR183 ID3 PDHB GALNT3 TPGS1 ARL13B TMEM132A PALM SRSF10 AP1B1 RBM18 NPM2 NDUFB6 CD248 ENOX1 RPL35A PGRMC1 FIBIN CLEC18B PHKB TRIM71 LRRIQ1 PHF2 PPEF1 PLEKHA8 XK USP43 UBE2U UBAC1 NGFR RPL27A ELP6 CEMIP2 ZNF687 HPX HDX TUBB2A SACK1F RBP4 CSRNP2 NEBL TIMM13 CELSR2 DMGDH MICOS13 CBX7 CPS1 KCNN1 RTN4 NR4A2 COX7A2 SLC35F5 CSPG5 RETSAT MLLT1 ATP5MK ASTN2 SORT1 CENPK MT-ND1 CEP135 DNAAF19 CHMP6 MLLT10 KCNH7 DCXR TLNRD1 HACL2 EGR1 SPOCK2 PARP6 NECTIN1 LPP VPS45 LDAF1 TEN1 CEP68 DLG1 MANBAL UQCRQ TJP3 MEF2A BHLHE40 ZNF618 G2E3 MDM4 COX5A SMC4 VANGL1 KLB SLC8B1 CTSK NLGN1 CERT1 SIRT5 PHC2 LAMTOR2 BOLA3 SSBP2 RBM14 PTPN23 SNRPD2 CSAD KLHL42 ENC1 RBIS AAAS BMP2K CLU LURAP1L TMEM161A PPP3R1 SLC38A7 PMEL COL10A1 CBARP SLC37A4 MLF1 PIGBOS1 SKIC2 HSPG2 TFPI2 TOMM40L LONRF1 BRPF1 CTXN1 TPP1 EPN2 CNGA1 TRAPPC9 NDUFS5 ETV5 MPND RPL36 WIZ SNED1 MAEL GUCA1C COG3 TIMELESS DDIT4 ARHGEF4 CLIP2 HPS1 PGAP1 AMY1A ECHS1 AKR1A1 CBLN2 CNKSR3 RPS13 RASA4B SPTBN1 MRTO4 OSBPL11 WWP1 ACSL6 RAPGEF2 BBS12 MPPED2 RHPN2 HORMAD2 RAPGEF3 TMEM222 KCNK10 SASH3 CALCRL NUP210 COMMD4 MBD2 ZBTB39 HNRNPUL1 SEPTIN9 SMPD1 CRELD1 RABIF TMEM167A FAR2 BAHCC1 PACRG ZC3H4 SCUBE3 TFDP2 ZNF469 OXNAD1 MAL2 KLHL3 PLIN4 SLC8A3 COL18A1 PPRC1 RNF14 FKBP11 WSCD1 THY1 CARNS1 OXLD1 ARF6 HACD2 SUPT4H1 ATP5F1E RAI1 LGI1 SLC25A10 MASP2 G6PC3 PIK3CG AEBP1 PMVK CS PPOX METTL3 NPTX2 TRAPPC5 TIMM22 ZNF593 CDK2AP2 ZNF467 MTG1 SFRP2 PPP3CB LRRC8C RHBDD1 TMEM120B FIGNL2 RPEL1 CD99 SEC14L3 DAPK3 WDR76 TIPARP KCNK15 ZNF395 PLBD2 ELAPOR1 SHB APELA RAP1B PISD GLT1D1 KIF21B AMPD2 VAMP2 ABHD6 TIMP3 RGS4 ABHD1 STOML1 SS18L2 NEDD8 PFKL THOC3 CDK5RAP3 C4A MRPL38 KNL1 NSMCE2 KPNA2 SELENOW MIF4GD KCNK7 GTF3C2 SIRT2 MT-ATP8 SLC39A3 IL1RAPL2 TTI2 ADI1 CRACDL PNPLA7 FST SRPRA TMEM200C SEMA3D GSAP SMCHD1 MTA2 RPS6KB2 PLEKHO2 DNAH17 CDH7 PEX11B SHISA3 COL1A2 LZTR1 DKK2 GDAP1 CCNB3 SLC16A10 RPL19 LRP1B YARS2 LIMCH1 PSTK RRAGC COX5B HYPK MARCKSL1 ACKR2 B3GAT1 NHLRC3 ECH1 NIBAN2 PTPN9 MBNL3 KCTD5 ERBB3 HAX1 APC2 THUMPD1 ANKRD13D GALK1 FOSL2 SLC35G1 CIMAP2 NDUFB2 SLC7A9 SLC16A7 DMXL1 GHDC RNF145 HHIP SDF2 AKAP11 CCNJL RCC2 BMERB1 MEA1 HIPK1 MTX3 COL9A2 HES4 UNC13A NUDCD3 UNC13C RBFOX2 TLE5 PM20D1 OLFML2A HK2 FAAH2 STXBP6 TNPO3 SLC11A2 CLSTN1 DBNL VIM RABEPK STAT2 FGFRL1 NID2 GPR137C MIDN APBA3 DDX19B MRPS12 FBLIM1 NELFE MAB21L2 MAP7D1 NR2C2AP B2M FZD6 DMD APEH CSPG4 KHK PFKFB1 CDC42EP4 NUMA1 RNF149 LDHA SRD5A3 GHR SREBF1 LRRK2 ARFIP2 NAPG RNFT2 HIF1A RAP1A AP4M1 ANAPC10 ZBBX GZMM RPLP1 SYN3 HIKESHI PIK3CA SPAG5 TUBB4B PSMB5 STMN1 SGCD RBPMS FBXO44 MCPH1 CCNF PLAAT1 PDE8A RALGAPA2 ATP13A2 RPL15 SLC2A14 RTKN PRKCQ NBEAL2 PPIP5K2 MED28 CIAO1 KIF27 NMRAL1 PREB RNF215 SRP14 ALK ESYT1 WEE2 SYT11 SPTSSB RPS27A TMEM161B COL12A1 BLTP2 TAF10 TAF3 VTN SKAP1 NDUFB11 CARNMT1 TMEM70 MECP2 RPS27 SUOX LASP1 SPRYD3 C2orf69 NPTX1 LNPK PTPRN GIPC1 P2RX4 TMEM147 MFSD6 EIF4B LDAH DLD SLC29A4 MAP1A ECEL1 TESC LONRF3 INTS3 TMEM168 SCRN2 PEX6 PLA2G12B CCDC141 ELK4 PSMC3IP EML3 MOB3A STAM BTBD6 TAGAP SDK2 SMAD4 PROC NKAIN1 SLIT1 MITD1 LRRTM1 TXNDC11 WBP1 TMEM9 HIGD2A NAXE MITF SDC3 VWF CISD3 MYL6 KDF1 RAI14 ERBB2 TET3 PCGF2 SVBP C12orf57 NKAIN4 MIEF2 RRN3 LARP4B CENPW LEO1 RGS19 AGMO LRRC8D GPR63 SORBS1 ZDHHC2 MT-ND4L ENTPD7 RAB22A DNAH1 NIPAL1 CCDC28B DRC8 TBKBP1 HUNK TEAD3 RBM41 FSBP PBDC1 PCM1 RESF1 KBTBD4 NBN URM1 RUNDC3A CDT1 NIP7 PLCL1 SUGP2 ACSL5 LRP1 EPHB6 PGF ARF3 TCIRG1 PRIM1 KIF20B PTPRK ATP5F1B SEPTIN12 RPL31 SPTBN5 UBE3D RPS3 B3GLCT FANCE SPATA2 DNMT1 MT-ND2 TMEM175 ABCA12 NSMAF GOT1 NTHL1 ZDHHC16 TOMM6 UBE2J1 CDH3 CD63 SEMA3F RPL12 EPB41L5 NFKBIB CYB5B IGFBP2 PEBP1 PCGF5 MINDY4 SLC25A1 SLC67A2 SLC25A36 MYO1A SLC22A5 RILPL2 ARPC4 COA3 TAGLN2 CHTOP KIFC1 SERF2 NIT1 BICRA UBTF PBLD RPH3AL SCNM1 SLC9D1 LMAN1L DGKE CD79B GLYCTK ZNF740 PCSK5 NADK RPS19BP1 CDYL NDUFS4 APRT INTS5 TCN2 MAN1A2 SPTBN2 NPB BAZ2A QPRT SLC9A8 ARHGAP15 CMTM3 STAT6 PARS2 MSL1 DHRS12 TNIK WRAP53 ZNF423 BTK DENND5B SGSM3 MICU2 RPS15 LIFR AGRN GNAI2 PLEKHF2 RASGRF1 ARID2 BAIAP2 AGBL5 ARNT2 PSMB4 GPAM TRABD2B MTMR10 FARSA ADAMTS3 COX6A1 DBN1 CPN1 HMG20B TNFAIP3 DBNDD1 PLEKHA3 PTP4A1 PKIA MCAM MRPL12 NDUFA6 EIF2B4 KAT2A TDRKH CRB2 CLK3 MAP2K6 MATK RAB34 ABCA7 EXOC6 CPSF1 SMIM19 MYL9 SLC16A13 KIF5B ATP6V1A RACK1 GEMIN2 MRPL50 BCKDHA TFB2M ANKRD39 NPR2 CHD9 RAD23B SIN3B SERPING1 ZNF516 NDUFA8 WASHC4 TSPAN13 RNF151 FKBP14 CLGN ATP6V1H TYK2 SPINK4 MYG1 CYGB ING5 LMAN2 PHKG1 POLE4 FAHD2A KYNU GALNT12 RADIL SLC25A51 CASKIN1 GPATCH4 BAAT CNPY2 CNEP1R1 DENND11 PMAIP1 MACROD2 PTPRQ SMARCA4 FNTB TIMM10 STAG1 CKB AGAP3 UCK1 PDE4B PRICKLE4 P3H4 SYTL1 GLI1 AAMP SCAF8 INPP5K RABGGTB DOP1B ATXN7L1 FBN3 RP2 RPAP3 CEP126 ROBO2 SLC12A5 LRRC34 CHIC2 FBXW11 PPARG PNN LZTS2 CD164L2 TYSND1 FUT4 KLF8 RPL10A WWC2 COL7A1 RASD1 MEX3B MXRA7 SLC39A8 UNC5A LLGL1 NFASC NECAP1 LRP2 BCAT1 NDUFS8 TTC31 MAPK9 DIO3 SPEG MBLAC2 TRIM3 CCKBR LSG1 MVD MAX CHTF18 RPS17 REEP2 LIMD2 NOP53 TMEM100 TOLLIP SMC5 ST6GALNAC4 BTBD3 CGN NOTO FGFR1 HIP1 ASTN1 KCNC4 KAT6A HGH1 NIN MPHOSPH9 PJA2 AP5M1 UNC93B1 ZNF800 ARHGEF10L HYAL1 ZNF646 NCOA1 NRG4 ALDH3B1 TBC1D14 APC C1orf52 ST3GAL1 VOPP1 EPHX2 BTBD17 SLC30A6 GPX1 PLXNA4 XNDC1N MRPL32 QSOX1 RBM8A MLLT3 FAM161B ERLIN2 MGST3 LIN9 PPARA ZNF71 USP28 HEXIM1 CLIP1 ANGEL2 MRPL43 RPL38 SEPTIN2 ARMH1 HNRNPC MCMDC2 TNPO1 MINDY1 ALDH6A1 PLA2G12A PBXIP1 PPP1R3B CCDC97 RGS8 ITGA3 CHMP2A CD320 RAB32 TARBP2 EVI5L MTERF4 TUT7 AGK FABP3 BOK ZBTB21 VPS26C RPL35 DNAJC15 ATF7 ETV3 NHEJ1 SYT7 GTPBP1 TNFAIP1 BABAM1 WFIKKN2 PCK2 ABITRAM FEZ1 DLK1 SASS6 SLC25A34 ATP8B2 RPL17 POLR3K WDR72 TRIM62 SH2D4A CILP2 GIT1 ABCA1 RUMY1 ROMO1 DYNC1H1 SPINT1 GAS7 ATR CBY1 TP53I11 KCNJ8 VKORC1 SORCS3 SH2D3C ULK3 NAPA ALPL PRPH VPS33B SLC25A16 NF1 JTB BIVM YAP1 PTDSS1 ZBTB5 BMP7 CCDC137 GM2A USF1 HSBP1 COL23A1 TMEM87B MPV17L2 C8G MEX3A TXN2 SLC66A1 RIC1 MGAT2 ATP2B2 MAZ MPV17 ATL1 MAP7 GRIP2 SMTNL1 CNTD1 SDS RNMT PML SLC2A1 KLHDC3 C1orf35 MCM4 XPC ERLEC1 OSBPL7 MTIF3 SIKE1 RANBP1 DGUOK ARPC1B OPHN1 AMT MRPS21 NPDC1 PTPN12 SAMD14 APBB1 RHOBTB2 S1PR2 SNX18 KPNA1 TAPBP BCKDHB SPATA46 RNF152 IDH2 CALCOCO2 PANK3 SCYL1 PPARGC1B ELOB DOK4 NOS1AP SARM1 KCTD15 GNG2 BRCA2 UBE2V2 ADGRB3 FSCN1 IDI2 ABRAXAS2 VPS72 DCTN2 ARHGAP21 NAV1 EIF6 NACAD MASTL GSS HES5 DNAH3 TARS2 PEF1 SRXN1 TRAPPC4 FOXG1 CFL2 SLC38A1 SPARC NDUFA13 IL17RA TVP23A NR2C2 GSN EMILIN1 IL17RC SQSTM1 FOXRED1 ZBTB17 DGKK SSRP1 TMPPE CTSB TMPRSS15 B4GALNT4 MYCN LOXL1 P2RX3 RASGRP3 SLA2 ATP5MC2 ARHGEF16 TGFB1 TGFA ARL14EP PARD6B HPCAL4 SEC61A2 ANKRD27 IPO4 PIP4K2C ISCA1 MXD3 ATP11A BPIFB3 GNG11 SLC38A9 LRRC71 ERMP1 PDPK1 GAPDH GLO1 PTPMT1 RPS23
Column: mmc9.xlsx-Table_S8-Symbol

Paper: PMC13320278 (part 1 of 2)
